Paper: PMC9402291
Gene lists read by software from the paper's tables and supplementary files (Rummagene). Names were converted to human gene symbols, whatever the organism studied; row order is not kept.

Column: 1051652.f1.doc-2-ALOX5
Caption: Figure S1: the expression of IRGs in different cell clusters. Figure S2: the regulation network of common IRGs to TF and potential drugs. The Sankey diagram was drawn to demonstrate the regulatory network among common IRGs, potential drugs, and TF. ALOX5 had the most interactions with drugs and TF. Table S1: the information of samples. Table S2: common pathways in scRNA and bulk RNA data. Table S3: common IRG list  Click here for additional data file
Genes (36): CCR1 CD163 CD247 CD3D CD3E CD3G CD83 CLEC7A CPM CREB5 EREG F13A1 FCN1 FPR1 GPR183 HLA-DQA1 HOPX IER3 IL1R2 KLF10 LCK LTB MARCO MSR1 NAMPT NKG7 OLR1 PLAC8 PLIN2 PRF1 S100A9 SH2D1A SLC11A1 THBS1 TLR2 TRAF3IP3
